Paper: PMC11797752
Gene lists read by software from the paper's tables and supplementary files (Rummagene). Names were converted to human gene symbols, whatever the organism studied; row order is not kept.

Column: fdmed-05-1449482.nxml-Table_2-Gene_name
Genes (6): BCL2L14, CCPG1, CDK3, ENPP5, KAZALD1, SMPD3

Column: Table2.docx-0-Gene_name
Genes (7): C6, DCHS2, DENND4B, EGFLAM, EPHA8, MIIP, WWTR1
